Paper: PMC11889974
Source: Rummagene, which extracts columns of genes from supplementary tables. Genes are given as human symbols even where the study used another organism, and not in the table's order.

Column: 12964_2025_Article_2121.nxml-Table_2-Unnamed_0
Genes (19): LIFR, BAP1, STEAP3, CISD1, SLC7A11, FTH1, SLC39A14, DHODH, GCH1, DKK1, NCOA4, FANCD2, SLC40A1, KEAP1, CYB5R1, OTUB1, HSPB1, LPCAT3, HMOX1
